Source: Rummagene, which extracts columns of genes from supplementary tables. Genes are given as human symbols even where the study used another organism, and not in the table's order.

Genes (9): GHR PLAU GDF11 GDF15 NAMPT AKT2 SHC1 PAPPA PTEN
Column: ACEL-19-e13256.nxml--Protein
Caption: Among the literature connections identified for all of our common aging plasma proteins (Table S**2**)  Examples of common aging plasma proteins that can significantly extend life span in a vertebrate animal model when manipulatedAKT2GDF11GDF15GHRNAMPTPAPPAPLAUPTENSHC1 a

Genes (527): DGKB GDF11 WNK3 RNASE1 ERBB3 SLC6A14 MRC1 B2M FGF6 CGB3 CSMD2 SEMG2 LGALS4 CSF1 FN1 ACYP2 COL18A1 KRT18 STC1 MAPK1 SOD3 POSTN ING1 SELL ESM1 C11orf68 EGFR FGF7 IGFBP7 ROR2 ALB SERPING1 TFPI CTSZ SERPINA3 TNFRSF11B CROT AGER IL17RC CREB3L4 CPNE1 PRKCA SMAD2 CCL16 SPARC SMC3 TBXAS1 SHC1 LONP1 IL16 LTB GSTP1 APOB ARSK SIGLEC12 KDR NTN1 ASPN PPT1 CFD CDNF MTHFS LRP1 CHMP3 POMC LAG3 DKK1 CTSS SECTM1 HAVCR1 PDGFA TNNT2 FUT5 COL15A1 VEGFD ZAP70 PECAM1 EMID1 ADM CX3CL1 NUDC CCL17 PIANP PPY SOST PPARA DNAJB2 EGF TEX29 ERBB4 PTPN7 LAMB1 INHBA ECE1 CGA ROR1 TXNDC5 COPS2 CLMP RDH16 CCL28 PABPC4 CHIT1 PRPSAP1 BOC CA3 MLN CELF2 PCDHAC2 IGFBP6 DSC2 HDLBP GREM2 VAV3 TNFRSF11A GPX7 HGF ENO2 PLA2G2A UBE2G2 DDX39B S100A9 SIAE ALCAM PLG EDA2R UNC5C RHOG GHR FRZB TNFRSF1B ANGPT1 TNFSF14 GLO1 PARVA NAGPA VEGFA PPBP ARFGAP2 PDE2A LGMN TYK2 ADGRF5 SPINT2 GNS LHB CST3 PTPN4 NRXN1 CD59 BPI DNAJB12 GNPNAT1 FABP1 S100A12 DCTN2 PTEN JAM2 EFNB3 CLEC4M PTGFRN DNAJC17 PRKCB NUDT12 LAMC1 TWSG1 LAYN NFASC TMED10 GET3 SRSF6 CHST15 MB VTN SPATA20 RBM3 LST1 THBS4 SRSF7 RUFY1 ITGB5 LEP PAK4 CHRDL1 CD163 SCARF2 CXCL11 FGF8 SORBS3 SUMO3 GCG ANOS1 CCL2 SMAD4 HBEGF AGRP RMDN1 CXCL8 LMAN2 CSRP2 NPDC1 SELPLG TPSB2 A2M RECQL LAMA1 IL3RA TFF2 EPO BID PRSS22 ESAM PIK3CG CHI3L1 ARHGDIB UFM1 ANXA1 MT1F PCDHB2 PTHLH IL1RN CTSF REXO2 LTBP4 EIF3J SEMA3E RSPO3 C4B TIMP2 ATG7 SNCA ABHD14A TAX1BP3 FLRT3 SIRT5 TMPO NEGR1 MMP9 TREM1 FSTL3 GFRA1 EFEMP1 HNRNPA2B1 NPPA PLAU RIC3 SMOC1 C3 ITGAV EIF1AD QSOX1 MUSK SNRPA ERLEC1 ACP5 UFC1 NPC2 ITPRIPL1 SMAP1 UBB UBC CCL7 TXNRD1 RETN EFNA5 TMEM87B HP STAT3 FAM3D LILRB2 CXCL9 LGALS9 GGA1 MMRN2 MPO S100A11 KLK3 PRKAG1 PMEL CNDP1 RET C1orf56 NPW GABARAPL1 PIN4 MAPK3 NADK HAVCR2 C4A TIRAP CDSN SLC14A2 AKT2 C6 CXCL16 TMEM132A ZNF18 MMP12 MSMP CDY1 BCL2A1 PIGR LTA PABPC3 PLXNB2 PAPSS1 NAMPT REG4 VIT C1QBP CSNK2A1 GOT1 SRC SAP30 FUT9 CSRP3 ADAMTS5 SPARCL1 SAXO6 GPNMB PLAT GPC6 KLK7 PIR CXCL10 MAZ PDGFB NBL1 SVEP1 NSF SNX8 NECTIN2 CRKL CXCL1 ARPP19 DKK4 F2 DPT SCGB2A1 IL6 KLK6 TPT1 FST IL5RA CCL15 EIF3G ASIP CHGB PAFAH1B2 B3GNT2 COL28A1 RHOA RANBP3 ASAH1 FLRT2 IBSP TGFB1 DPYSL3 RAD23B CLSTN3 NPPB WFDC3 GGA3 SYT11 CSK SLC35G2 LGALS1 IL17F BPGM MSR1 EIF5A WFDC2 PLAUR HNRNPDL HPGD CD63 SLC4A8 PAPPA CCL11 EPHA2 RRM1 CHGA APLP2 CCL3 CCL14 TIMP1 ERP29 HMGCS1 TNFRSF1A APOL1 LUM SH3BP2 EFNB2 ADSS2 NET1 AZGP1 JAM3 TNXB NTRK3 CSF2RB TMIE S100A4 CCL5 CD47 RSPO4 NLRP4 PTGDS MCTS1 MMP1 STAT1 PCBP1 EIF2B1 MASP1 ANXA2 PTK6 HNRNPAB RELT HINT1 SIGLEC11 TBCE GALP PLCG1 ARHGAP25 FAS PRSS27 SFRP1 CDK8 MPIG6B F3 FGG IL13RA1 IGFBP2 CILP GEM NR1D2 NRXN3 STMN3 FKBP7 BDNF LGALS3 ASCC1 DKK3 EFNB1 IL22RA2 CA10 SIGLEC7 SSMEM1 MDK GDF15 DLL1 AHSG PSMA2 TMEM132B CCL23 HDGFL2 ITIH1 SIRPB2 EFNA4 KLK11 PTN MAPK14 SST PDCD5 EPHB2 GAS1 IL18BP GPC1 CCDC80 SNX4 NPFF DIABLO DCTPP1 CDON BGN C2orf66 FGB TIMP4 RRM2B NAB1 CXCL13 PGD KITLG DCN ELK3 CHCHD10 CTSV IL15RA NPIPB3 LIFR SDF2L1 CREBBP FGA CD55 MFGE8 HCAR2 ARHGEF1 CBS CARS1 PDGFD SLC5A8 F10 EWSR1 KLRC3 TNFRSF19 MPZ FSHB KCNE5 ROCK2 OLFML3 CCNC IL1R2 TNFSF15 STIP1 FKBP2 CFC1 TLR1 NGFR CSDE1 ZHX3 UBE2I SERPINA10 CTSA CBL HS3ST3A1 NUDT9 ADAMTS13 SPON1
Column: ACEL-19-e13256-s011.xlsx-Table_S1-Unnamed_2
Caption: individual SOMAmers to measure different proteins (Lehallier et al., 2019). Our 529 proteins (Table **S1**)  Click here for additional data file

Genes (511): TFF2 FST PLXNB2 EGF LGALS9 CTSV GALP OLFML3 TYK2 SPATA20 NAGPA GAS1 SIGLEC11 WNK3 MUSK GPC6 CCDC80 ANXA1 GCG CSNK2A1 ABHD14A STMN3 SAXO6 NFASC CA10 GHR RHOA SPINT2 ADAMTS13 PIANP LAG3 HDGFL2 IL6 NRXN1 PECAM1 ANOS1 CST3 DNAJB2 COL28A1 PAFAH1B2 TFPI CCL5 S100A4 EPHB2 PTN SRSF7 SPON1 ASCC1 CCNC STAT1 LILRB2 ERP29 PLAUR CLMP ADGRF5 CTSF GABARAPL1 NBL1 CSRP3 ADAMTS5 ESM1 CD47 TAX1BP3 TNFRSF19 EFNB1 CHMP3 AGER BOC FN1 NGFR ARSK EIF5A SLC35G2 SVEP1 ESAM ASIP EPO RRM1 ZAP70 LHB KLK11 NRXN3 WFDC2 NPDC1 B3GNT2 RSPO4 ENO2 IL17F CCL2 ARHGEF1 QSOX1 KLK3 MMP9 CDON CSMD2 CX3CL1 FLRT2 CREB3L4 EFNA4 ROR2 ARHGAP25 CCL15 CPNE1 APOL1 SNCA IL15RA ERBB4 SUMO3 CXCL1 ERLEC1 TMIE EFEMP1 HINT1 VEGFD DKK1 MPIG6B MAPK14 AGRP MRC1 KCNE5 TMPO GET3 KLK7 SLC6A14 POMC CSRP2 HS3ST3A1 GPC1 SELPLG LUM TNFRSF1A FRZB PLA2G2A PABPC3 MMP1 RDH16 PTEN DCTN2 TNFRSF11A NADK PSMA2 C1orf56 ACYP2 NPW MMRN2 SNX4 STIP1 LONP1 NECTIN2 SIAE EPHA2 TXNRD1 RUFY1 CXCL9 GNS CHI3L1 HBEGF FGF8 PPT1 TREM1 PIK3CG SFRP1 TPT1 EIF2B1 STAT3 SLC14A2 RET PIGR NPC2 GREM2 POSTN EFNA5 COL15A1 NUDT9 DIABLO TNNT2 EIF3J SERPING1 GGA1 SORBS3 TNFRSF1B CTSS MFGE8 SIRPB2 CSF2RB UBE2G2 HCAR2 CHIT1 AKT2 PABPC4 CNDP1 EGFR PPY GGA3 JAM2 HNRNPAB MSMP SMAD2 CHST15 SAP30 SRC BID GNPNAT1 TIMP1 DKK4 CXCL13 PPBP SH3BP2 IL5RA RSPO3 PTHLH C6 RHOG HAVCR1 FGF7 LST1 NAB1 NPPB TLR1 CCL3 PDGFA NUDC TMEM132B LTBP4 DNAJB12 VTN TPSB2 SERPINA10 SCGB2A1 SEMA3E SPARCL1 VIT EDA2R EFNB2 CCL23 SELL ANXA2 S100A11 TGFB1 LEP CA3 SPARC RNASE1 FKBP2 PRPSAP1 CD59 CD163 ANGPT1 BPGM MDK APOB COPS2 PDE2A IL17RC MLN FUT5 UNC5C CHGB LAYN HNRNPDL HMGCS1 NPPA PDCD5 TNFSF15 HP SDF2L1 ALB KDR RAD23B RIC3 IGFBP7 F3 RECQL UFC1 PDGFD ALCAM MCTS1 SLC4A8 TMEM132A PAPPA IL13RA1 LTA UFM1 CCL14 IL18BP B2M VEGFA PLAU TEX29 CCL11 SIGLEC12 PLAT A2M MAPK1 SIGLEC7 CHRDL1 LGALS4 EWSR1 MASP1 CCL17 SERPINA3 ING1 RMDN1 HAVCR2 IL22RA2 SNX8 HPGD NSF DKK3 IL3RA BDNF MT1F RANBP3 DNAJC17 REG4 ARFGAP2 FABP1 TIMP2 NTRK3 PTPN7 SLC5A8 SECTM1 SOST RETN GSTP1 TBXAS1 SEMG2 PPARA F10 MB SSMEM1 FAM3D SST SOD3 NPFF SCARF2 FLRT3 CHGA SYT11 C11orf68 PARVA GLO1 FSTL3 IBSP CD63 SHC1 IGFBP2 ERBB3 MAZ ADM ASAH1 CD55 GDF15 CILP CFD MTHFS CARS1 TNXB DDX39B LGMN IGFBP6 CTSA CLSTN3 CROT MMP12 TIRAP ACP5 PRSS22 CXCL16 UBC KLK6 CBL LGALS3 ARPP19 COL18A1 TNFSF14 HGF SIRT5 ATG7 PTGDS CSDE1 UBB THBS4 CDNF AHSG CXCL10 KLRC3 CDY1 SMAD4 NLRP4 IL1R2 F2 FAS PCDHB2 MAPK3 CCL28 SMOC1 EIF3G RBM3 GPX7 SRSF6 DSC2 FUT9 WFDC3 SNRPA LIFR DPYSL3 TNFRSF11B LRP1 ITIH1 CDSN HDLBP DPT NR1D2 PRSS27 C1QBP EFNB3 NAMPT PIR PTPN4 DLL1 PAPSS1 FGF6 PTK6 ZNF18 GDF11 NTN1 KITLG CRKL ROR1 TXNDC5 TWSG1 GFRA1 CLEC4M CSF1 S100A12 CFC1 MPO RRM2B LGALS1 PGD S100A9 PTGFRN RELT STC1 ITPRIPL1 ASPN PRKCA GPNMB PIN4 NET1 IL1RN CXCL8 CXCL11 DGKB HNRNPA2B1 TMEM87B VAV3 ZHX3 PCBP1 CBS PAK4 C2orf66 SMC3 UBE2I LMAN2 IL16 CCL16 ROCK2 APLP2 NUDT12 SMAP1 CCL7 CELF2 ADSS2 CHCHD10 DCN PMEL MPZ EMID1 PCDHAC2 REXO2 CREBBP GOT1 TMED10 PLG NEGR1 TIMP4 ECE1 CTSZ BGN BCL2A1 EIF1AD ELK3 ARHGDIB NPIPB3 PLCG1 PRKCB GEM KRT18 C3 PDGFB JAM3 MSR1 FKBP7 AZGP1 BPI CGA CSK TBCE DCTPP1
Column: ACEL-19-e13256-s011.xlsx-Table_S2-Unnamed_2
Caption: individual SOMAmers to measure different proteins (Lehallier et al., 2019). Our 529 proteins (Table **S1**)  Click here for additional data file

Genes (530): INHBA SLC5A8 GCG NPC2 FLRT2 C4B FGB SST CCL28 COL28A1 SIRT5 PIANP KRT18 NBL1 MDK SPATA20 NGFR CLSTN3 EIF2B1 PTPN4 HINT1 ADSS2 OLFML3 LAG3 GHR CGA DPT SVEP1 FSTL3 NTRK3 SEMG2 KLK7 PRSS27 RSPO4 ADGRF5 STIP1 TNNT2 SNCA MPZ NPW ARHGEF1 SPINT2 FUT5 REXO2 HP CHGB CSK REG4 MAPK3 CCL2 PRKAB1 LAYN SLC35G2 RBM3 ABHD14A ADAMTS5 CNDP1 MB PIGR UBE2G2 CCL23 GAS1 RUFY1 CDNF ERBB4 PLAU GNS ACP5 FGA TMEM132B CELF2 UFC1 SNX4 C2orf66 RAD23B ADAMTS13 EDA2R CHST15 TXNRD1 CLMP TIMP1 PAK4 GNPNAT1 EGFR CSF1 CCDC80 TPT1 DKK1 FLRT3 ITGAV CCL17 HNRNPA2B1 CD47 NECTIN2 CSRP2 LGALS1 FKBP7 CRKL FABP1 TWSG1 PTHLH RHOA ACYP2 MRC1 PPT1 MMP12 SHC1 AKT2 PLXNB2 EIF5A HNRNPDL SPARCL1 SIGLEC12 ING1 ASPN RNASE1 SMC3 CDK8 CGB3 SERPINA3 FRZB MAZ POMC B3GNT2 WFDC3 GGA1 MSMP NLRP4 CSDE1 TBXAS1 SRSF7 SIRPB2 IL16 IL1RN GPC1 CTSF CSRP3 DGKB PTEN CSNK2A1 IL15RA APOL1 CA10 ZHX3 HCAR2 PCDHAC2 TIMP4 MT1F NFASC VEGFA LGALS3 SH3BP2 POSTN CDON RANBP3 ANXA2 CXCL9 TYK2 C1QBP CHMP3 PDGFB MMP1 TGFB1 IL1R2 SECTM1 APOB MAPK14 DNAJB12 PABPC3 SEMA3E FGF8 SPON1 MMRN2 IL18BP KITLG GREM2 HGF SLC6A14 VIT TNXB ZNF18 MUSK VAV3 PTPN7 RECQL PABPC4 CD55 FAS HAVCR2 PLG CD59 RHOG MCTS1 TAX1BP3 KCNE5 EFNA4 CCL11 MTHFS AZGP1 BOC RET JAM3 CDY1 TMIE DSC2 HDGFL2 IL22RA2 PTGDS GLO1 AGRP SORBS3 NAB1 PLAT CHI3L1 B2M ANGPT1 GDF15 SAXO6 ERLEC1 CLEC4M AGER RMDN1 IL17F WNK3 CXCL1 SIAE CHGA STC1 ATG7 SMAP1 FUT9 LGALS9 NSF GPNMB TNFRSF1A RELT SLC4A8 LGMN GABARAPL1 LUM S100A9 UBB GSTP1 SLC14A2 BGN DCTPP1 HMGCS1 CD63 TLR1 GPX7 NAMPT LAMC1 ZAP70 EFNB1 IL6 SRC CFC1 EIF1AD NUDT12 SCARF2 PAPPA PTK6 CHRDL1 NAGPA TFF2 SELPLG NEGR1 COPS2 NPDC1 S100A4 CROT PDCD5 CREBBP FGF6 IGFBP6 TEX29 NTN1 LTA INHBB LST1 LHB IL5RA MAPK1 EMID1 LAMA1 S100A11 SPARC TBCE SNRPA F3 KLRC3 EGF PGD FN1 EWSR1 ALB BCL2A1 EPHB2 A2M RETN SUMO3 DCTN2 TIRAP NPIPB3 C4A FST TXNDC5 EIF3J CTSS PAPSS1 GEM TNFSF15 PECAM1 F10 ENO2 HAVCR1 DKK3 F2 PRPSAP1 THBS4 DKK4 UFM1 ANOS1 CA3 IGFBP2 NR1D2 PPBP GALP CPNE1 CTSV PTN RDH16 NUDC LAMB1 SOST KLK3 GGA3 PPY ESM1 DNAJB2 UBC EFEMP1 MMP9 NET1 COL18A1 SAP30 CXCL16 CCL16 LGALS4 ERP29 SELL TPSB2 SIGLEC7 SYT11 ECE1 SIGLEC11 TMED10 ITPRIPL1 ITGB5 ROR1 KLK6 BPGM PDE2A NPPB ASAH1 SRSF6 ITIH1 PDGFA CILP CBL STAT3 PTGFRN CCL15 SSMEM1 PRSS22 GPC6 MPO COL15A1 PARVA C3 PSMA2 NRXN3 CST3 IL3RA HPGD MFGE8 ARSK APLP2 CBS CCL5 LRP1 SCGB2A1 UNC5C WFDC2 PCDHB2 CSMD2 RSPO3 EPHA2 AHSG EIF3G NUDT9 UBE2I RIC3 PLA2G2A DNAJC17 PDGFD TNFSF14 VTN LIFR SNX8 MLN BID ASIP LILRB2 MSR1 LMAN2 PPARA TREM1 FAM3D ARHGAP25 ELK3 TNFRSF19 IL17RC ANXA1 EFNB3 DIABLO ROR2 NPFF CCL7 FGF7 LTB CDSN PLCG1 ARFGAP2 SFRP1 CFD SDF2L1 TIMP2 PLAUR LEP BDNF SERPINA10 DCN SMAD2 SMOC1 NPPA PMEL EFNB2 QSOX1 PAFAH1B2 EPO TNFRSF11B GDF11 DDX39B FGG ARHGDIB S100A12 CTSZ PRKAG1 SOD3 CX3CL1 CXCL8 TMPO IGFBP7 HDLBP PRKCA STMN3 DLL1 TMEM132A FKBP2 BPI PIK3CG ROCK2 GET3 PRKCB CD163 MASP1 KLK11 PIN4 TNFRSF1B GFRA1 CCL3 CREB3L4 JAM2 CHIT1 FSHB ARPP19 DPYSL3 ALCAM SMAD4 IBSP HNRNPAB STAT1 HBEGF CARS1 C1orf56 LTBP4 TMEM87B SERPING1 CXCL11 ASCC1 C6 PIR CTSA TNFRSF11A KDR CCL14 ADM RRM1 NADK C11orf68 PRKAA1 CCNC CXCL13 EFNA5 VEGFD RRM2B TFPI HS3ST3A1 ERBB3 GOT1 ESAM PCBP1 NRXN1 CHCHD10 CSF2RB IL13RA1 CXCL10 MPIG6B LONP1
Column: ACEL-19-e13256-s011.xlsx-Table_S4-Unnamed_4
Caption: individual SOMAmers to measure different proteins (Lehallier et al., 2019). Our 529 proteins (Table **S1**)  Click here for additional data file

Genes (109): CD55 VEGFA ROR2 CXCL8 LEP TREM1 CCL16 ESAM APOB CLEC4M CCL11 F2 ITGAV KITLG ANXA1 C3 CCL23 C4A FN1 TIRAP PDGFB LAMC1 MMP9 CFD THBS4 FGA CXCL11 CHGA PLAUR CXCL9 ZAP70 VEGFD ADM TGFB1 SERPING1 CCL15 LHB A2M MASP1 CXCL10 CD59 TFPI ALB FGB CXCL1 CD47 MAPK14 GPC1 SRC SELL CCL2 PIK3CG CX3CL1 C4B PRKCA LGALS3 F10 PDGFD CGA IL6 PLAT FGG SELPLG NBL1 CCL7 RET PLCG1 POMC CXCL13 PECAM1 VAV3 DCN FSHB LGALS9 C1QBP RHOA CXCL16 S100A12 VTN C6 S100A9 CGB3 IL1RN CSF1 IL17RC TNFSF14 ANGPT1 MMP1 PLG F3 CCL17 CCL28 SHC1 CCL3 IL16 IBSP TNFRSF11A CRKL MAPK3 PPBP JAM3 JAM2 CCL5 INHBA PLAU LAMB1 FKBP2 LGMN CCL14
Column: ACEL-19-e13256-s011.xlsx-Table_S5-Unnamed_5
Caption: individual SOMAmers to measure different proteins (Lehallier et al., 2019). Our 529 proteins (Table **S1**)  Click here for additional data file

Genes (476): GFRAL PTH1R CKAP2 DCTPP1 NTN4 PRTN3 TMEM234 ROBO2 POFUT2 IL23R NPW UGT1A6 GAPDHS SCGB1C1 FURIN VEGFA PRSS3 LRRTM2 C14orf180 DHX58 MCFD2 ENTREP1 AXIN2 FAS WFDC12 ENPP5 LILRA6 MSMP GLO1 PPCDC RIGI SOD2 CDON LRIT2 SCARF2 PLXNB2 HAPLN1 RTN4R RPLP2 AFP PRSS22 CD300C TST ISLR2 DUSP4 CD36 CAST NAT14 IGSF11 APPL1 TNFRSF11B TBXAS1 IGFBP6 SLC25A18 COG8 GSKIP SNAP25 SOD3 CUBN TIE1 C1orf210 PSMB5 NFASC FSTL1 DKK3 CBR1 PRG3 IFNA5 SEMA3E ADAMTS5 PRLH BET1L ARHGAP30 MMP8 SETD2 CLC KLRK1 BGN SYT11 COL11A2 JUN CD84 IL33R ACAN ULBP3 TRAF4 COL15A1 DNAJC10 CKM NDUFV2 MLN SAMHD1 SLC35B3 FBXO3 GPC6 APOA5 CALR PRSS1 RND1 CHIT1 GAS1 MTAP CTSF MACO1 DEFB107A HS6ST2 PLEKHA7 FCGR2A TFRC TOR1AIP2 IFNW1 GPNMB C1QTNF3 OBP2A PSD CD93 AURKA STAU1 ASGR2 PTGDS PLOD2 EDDM3B ICOS EMILIN3 NELL2 RSPO4 IL3RA TTC17 CCDC126 GGH LYZL2 IL24 CCL22 PPM1L MMP12 MUC1 CHAD CENPW SSR1 NCR1 IFNAR1 PANK3 BNIP3 COCH CCL11 IFNGR2 IGFBP3 ITPKA MFAP5 FGF9 F10 CTRB1 NPPB AOC2 CISD2 IGLL1 NTRK3 TAFA2 B3GNT8 IL17C CUL9 LAMC2 LRRTM4 FGF19 RAET1E DEFB125 IBSP VTI1B SVEP1 PTS DSG2 IL2 EPHB6 ITFG1 ELAPOR1 LILRB3 UST LIPN LPO NAB2 NCR3 MXRA8 ASPN PSG11 RAD51D NR3C1 RNF114 TAGLN ART3 HS3ST4 MAPKAPK5 TAX1BP1 CPXM1 LILRB2 ECE1 CARD19 MAGI2 PRCP FCGR3B DPYSL5 FIG4 APOB PPY RBM24 APOM TPPP2 SEC13 PLA2G2A CCL16 IL13 CDHR3 CIAO2A APOL1 AGRP PF4V1 SLCO5A1 SPTAN1 CD209 PCOLCE ATP1B2 C17orf78 SMPDL3A ARSK SGCB PARK7 ZNF410 LMAN2 ELL2 LEP ULBP1 MUSK CCDC80 EPHA5 APOD IL22RA2 DEFB116 OSBPL11 TMED2 IGDCC4 SERPINA4 ID1 IDUA KCNE5 H6PD EVA1C DPT ACBD7 KLK3 SIRPB1 SFTPC PTPRR CNMD MZB1 TMEM132B RCVRN CAMKK1 GFRA2 IL17RC FOXL2 PAK5 CTSV TEPSIN KCTD5 IL21 ITIH5 CDKN3 KLK5 DCBLD2 ERCC1 FAM151A LRPAP1 DYNAP INSL5 EPHB2 UBE2G2 LAG3 NRXN2 BMPER RNF122 PRL FBXL4 DYNLL1 SHISA3 RNF149 BACH2 B4GALT7 IL5RA HLA-DPB1 SPINK9 PEX14 PLA2G12B CNOT1 CLIC5 FAM20B SELL RNPC3 SFN INSR PTPRH TREM1 SMIM9 PENK SLAMF6 RAB26 YIPF6 ERVV-1 DEFB104A DDC CHKB GLIPR1 CST7 GREM2 MIA GDF15 ST6GALNAC5 IL31RA PTPRJ SIRPG TMEM132D UQCRB NID1 CXCL9 SCO1 FLNA CCL17 FCGR1A AGER WFDC2 NAGPA BCAN RHOD TWSG1 CD58 PSG2 AKR1C1 CSNK2A1 PTPRD PEAR1 RETN C1orf226 PGRMC1 TNXB GNRH2 NSF HMGCS1 TNFRSF17 B3GLCT NGFR KLK8 NSDHL GNMT STAP1 SLC4A8 KLHL12 MBL2 GJA8 SIGLEC7 CHRDL2 DEFB123 FCGR2B NTS KLK14 PCBD2 CCL23 CD177 CXADR MILR1 CRTAM RNF43 DDR2 CDC42 APMAP PLBD1 EFNA3 PTPN11 IFNA10 SGTA TMEM70 RET IDO1 TMEM132C KCNE2 MATN2 PILRA C1RL MANSC4 EMC1 PIANP CROT EDA GALNT7 TMEM132A ANAPC10 EFNB3 WFIKKN2 GLTPD2 CPB1 F3 ATF6 SEMG2 TNFAIP6 CD200R1L CEACAM4 HSD17B14 QPCTL HIF1A SERPINF1 DNAJB14 GMFG LRRN3 ARFIP2 CAPN3 IL19 GP5 LGALS1 GRID2 CCL26 ADAMTS4 CXCL5 BMPR1A KLK7 KIR2DS2 IGFBP1 RAD1 PIGR LILRA4 ANXA9 HTN1 FJX1 APLP2 TSN CCL25 CD34 VWC2L IFNL2 KIR2DL4 PTN HEPACAM2 TTC9B BATF3 EPHA10 NEFH SOST YWHAE TGFB1I1 MAPK8 CNTN2 SCG3 HSP90AB1 IL36B FABP4 FAH PDLIM4 MGAT1 BCL10 AHSG PLXNA1 OLFML3 TNFSF4 CEP57 RASA1 FAM107B C1orf56 BRSK2 THSD7A UBE2J2 FAM20A PRKCZ IGLON5 ZNRF3 IL11RA CRISPLD2 EREG IL9 MRPL33 TAFA4
Column: ACEL-19-e13256-s011.xlsx-Table_S7-Unnamed_4
Caption: individual SOMAmers to measure different proteins (Lehallier et al., 2019). Our 529 proteins (Table **S1**)  Click here for additional data file

Paper: PMC7681068
